Paper: PMC3572099
Source: Rummagene, which extracts columns of genes from supplementary tables. Genes are given as human symbols even where the study used another organism, and not in the table's order.

Column: pone.0055703.s007.csv--Name
Caption: complete representation at high resolution of the 14-3-3 binding partners and their posttranslational modifications (**Table S1**)  14-3-3, kinase and kinase substrate full network in XML format. (CSV)  Click here for additional data file
Genes (1259): AAK1 AARS1 AARS2 AATF ABCA1 ABCB1 ABCF1 ABCG2 ACAP1 ACE ACO1 ACP1 ACSL4 ACTB ACTN1 ACTN4 ADAM15 ADAM17 ADAP1 ADD1 ADD2 ADD3 ADRB1 ADRB2 ADRM1 AFAP1 AFAP1L2 AFDN AHCY AHNAK AICDA AIP AIRE AKAP13 AKAP8 AKAP9 AKIRIN2 AKT1S1 ALB ALDH5A1 ALDOA ALK ALS2 ALYREF AMOT AMPH ANKLE2 ANKRD17 ANKRD28 ANP32A ANP32B ANXA1 ANXA2 AP2B1 APBB1 APC APLF APLP2 APOBEC3G APP APTX AQP1 AQP2 AQP4 AQP5 AQP9 AR ARFGEF1 ARHGAP19 ARHGAP24 ARHGAP33 ARHGAP35 ARHGEF2 ARHGEF6 ARID1A ARNT ARPC1B ARPC5 ARRB1 ARRB2 ASF1A ASF1B ASIC1 ASS1 ATL2 ATM ATN1 ATP1A1 ATP5F1A ATP5F1B ATR ATRIP ATXN1 ATXN3 AURKB AURKC AVPR2 BACC1 BACE1 BACH2 BAG6 BANF1 BARD1 BAZ1B BCL2 BCLAF1 BDKRB2 BECN1 BEST1 BLM BLNK BLVRA BMAL1 BMF BMPR1B BOD1L1 BORA BRCA1 BRCA2 BRF1 BRSK1 BRSK2 BTG1 C1QBP C1R C9orf40 CABLES1 CABYR CACNA1C CACNA1H CAD CALD1 CALR CAMKK1 CAMKK2 CAMSAP1 CAND1 CANX CAPZA1 CARD11 CARD9 CAT CAV1 CAV2 CBX1 CBX3 CBX4 CBY1 CC2D1A CCAR2 CCDC6 CCDC88A CCNA2 CCNB1 CCND1 CCND2 CCND3 CCNE1 CCNH CCNL2 CCR2 CCR5 CCT3 CCT6A CCT7 CCT8 CD19 CD226 CD300LB CD300LF CD33 CD3E CD3G CD4 CD44 CD5 CDC5L CDC7 CDCP1 CDH1 CDH2 CDH5 CDK1 CDK11A CDK16 CDK2 CDK20 CDK3 CDK4 CDK5 CDK5R1 CDK6 CDK7 CDK8 CDK9 CDX2 CEBPA CEBPB CELF1 CENPA CENPE CENPF CENPU CEP250 CEP55 CERT1 CFLAR CFTR CGN CHD4 CHN2 CHUK CIITA CILK1 CIT CKAP2 CLIC4 CLIC5 CLINT1 CLK1 CLK2 CLK4 CLOCK CLSPN CLTC CMPK1 CNOT12 CNOT2 COL17A1 COL4A3 COP1 COPS4 CPNE1 CREB1 CRMP1 CRNKL1 CRTC2 CRYAB CSE1L CSF2RB CSK CTDP1 CTNNB1 CTNND1 CTPS1 CUL5 CUX1 CXCR4 CYBA CYFIP1 CYFIP2 CYLD CYP19A1 DAB2 DAP3 DAPK1 DAPK3 DAPP1 DAZAP1 DBNL DCD DDB1 DDI2 DDIT3 DDR1 DDR2 DDX1 DDX17 DDX3X DDX5 DDX6 DES DHX15 DHX38 DHX9 DIAPH3 DLG1 DLGAP5 DMAP1 DMPK DMTN DNAJC5 DNMT1 DOCK7 DPYSL2 DPYSL3 DSN1 DSP DTX2 DUOX1 DUSP1 DUSP16 DUSP3 DUSP5 DUT DVL2 DYNC1H1 DYNLL1 DYRK1A DYRK1B DYRK2 DYRK3 E2F1 E2F3 ECE1 ECHS1 ECT2 EDC3 EEA1 EEF1A1 EFHD2 EGFR EGLN2 EIF2A EIF2AK1 EIF2AK2 EIF2AK3 EIF3A EIF3F ELAVL1 ELF3 ELF4 ELMO1 EMD EML3 ENG ENO1 EP300 EPAS1 EPB41L2 EPB41L3 EPRS1 ERAL1 ERBB2 ERCC3 ERCC6 ERCC6L ERF ESYT1 ETV1 ETV5 EWSR1 EXOSC9 EYA3 EZH2 EZR F11R FADD FAF1 FAM168B FANCA FANCD2 FANCE FANCG FANCI FARSA FASN FBP1 FBXO4 FBXO5 FEN1 FGA FGFR1 FGFR3 FHIT FHOD1 FIP1L1 FKBP4 FLI1 FLNA FLNC FLOT1 FLOT2 FMR1 FOXA2 FOXC1 FOXG1 FOXO1 FOXO3 FOXO4 FRAT1 FRK FXYD1 FZR1 G3BP1 G6PD GADD45GIP1 GAPDH GAPVD1 GATA1 GATA2 GATA3 GATA4 GATA6 GBF1 GCM1 GCSAM GFAP GGA1 GIGYF2 GIT1 GLI1 GLO1 GLRB GMFB GMNN GMPS GORASP2 GPS1 GPX1 GRAP2 GRIN1 GRIN2A GRIN2B GRK1 GRK2 GRK3 GRK4 GRK5 GRK6 GRK7 GSK3A GSK3B GSN GSTA4 GSTP1 GTF2F1 GTF2I GTPBP4 GUCY1B1 GUK1 GYS1 H1-3 H1-4 H1-5 H2AX H2BC21 HABP4 HAVCR2 HBP1 HCN4 HCRTR1 HDAC1 HDAC2 HDAC3 HDAC4 HDAC5 HDAC6 HDAC7 HDAC8 HES6 HHEX HIF1A HIPK2 HIRA HLA-A HMGA1 HMGCS1 HMGN1 HMGN5 HMOX1 HNF1A HNRNPUL1 HOXB7 HRH1 HSF1 HSP90AA1 HSP90AB1 HSPA1A HSPA5 HSPA8 HSPA9 HSPB8 HSPD1 HSPH1 HUWE1 HVCN1 IARS1 ICAM3 IER3 IFI16 IFNAR1 IGF1R IGF2R IGFBP3 IKBKB IKBKE IKBKG IL2RA IL2RB ILK ILRUN IMPDH2 INCA1 INCENP INO80E IQGAP1 IRAK1 IRAK4 IREB2 IRF7 IRS2 ITCH ITGB1 ITGB1BP1 ITGB2 ITGB3 ITGB3BP ITGB4 ITGB7 ITK ITPKA ITPR1 JAK1 KARS1 KAT7 KCNB1 KCNE3 KCNH2 KCNIP3 KCNJ1 KCNJ13 KCNJ2 KCNJ3 KCNJ4 KCNMA1 KCNN2 KCNN4 KDELR1 KDM2A KHSRP KIF11 KIF1B KIF20B KIF22 KIF23 KIF2C KIF5B KIF5C KIR3DL1 KIZ KLC1 KLC2 KLC4 KPNA2 KPNB1 KRT1 KRT18 KRT19 KRT20 KSR1 LANCL1 LASP1 LAT2 LATS1 LATS2 LBR LCP2 LDHA LDHB LEF1 LGALS1 LGALS3 LIFR LIG1 LIG3 LIG4 LIMK1 LIMK2 LIPE LRCH3 LRP1 LRP6 LRRK2 LSP1 LTB4R LUC7L2 LUC7L3 MACF1 MAD1L1 MAOA MAP2 MAP2K1 MAP2K2 MAP2K3 MAP2K4 MAP2K5 MAP2K6 MAP2K7 MAP3K1 MAP3K10 MAP3K11 MAP3K20 MAP3K3 MAP3K5 MAP4 MAP4K1 MAP4K5 MAP7 MAP9 MAPK1 MAPK10 MAPK3 MAPK7 MAPK8 MAPK8IP1 MAPK9 MAPKAPK2 MAPKAPK5 MAPRE3 MARCKS MARK1 MARK2 MARK3 MARK4 MATK MAZ MBD3 MBP MC4R MCL1 MCM2 MCM3 MCM4 MCM5 MCM7 MDC1 MDM2 MDM4 MED1 MED28 MEF2A MEF2C MEF2D MELK METTL1 MFAP1 MMP14 MMP2 MOB1A MOB1B MPZL1 MRE11 MRPS18B MRPS27 MRTFA MSN MST1 MTA1 MTA2 MTHFD1L MTREX MUC1 MYBPC3 MYCBP2 MYCL MYH10 MYH2 MYH9 MYL9 MYLK MYOF NACA NAGK NCAPG NCAPH NCF1 NCOR2 NDC80 NDE1 NDEL1 NDRG1 NDRG2 NEDD1 NEDD4L NEDD8 NEFH NEFL NEK1 NEK11 NEK2 NEK6 NEK9 NELFA NF2 NFAT5 NFATC1 NFATC3 NFATC4 NGFR NHEJ1 NHERF1 NIF3L1 NIFK NKX3-1 NLK NME1 NME2 NMNAT1 NMT1 NOB1 NOLC1 NOS3 NOSIP NOXA1 NPAT NPM1 NR1D1 NR1I2 NR1I3 NR5A2 NREP NSF NSFL1C NSUN2 NUCKS1 NUCLEOLIN NUMB NUP107 NUP133 NUP153 NUP214 NUP50 NUP98 OGFR OPRD1 ORC1 ORC2 ORC6 OSR1 P4HB PABIR1 PABPN1 PACS1 PAH PAICS PAK1 PAK2 PAK4 PAK6 PAPOLA PARD3 PARP1 PARP10 PASK PAX3 PBK PCGF6 PCM1 PCNA PDCD10 PDCD4 PDCD5 PDE11A PDE3A PDE3B PDE4A PDE4B PDE5A PDHA1 PDHA2 PDIA3 PDIA6 PDK2 PDS5B PDX1 PEA15 PEBP1 PECAM1 PELI1 PELI2 PELP1 PFKFB2 PFKFB3 PFKP PGAM1 PGAM5 PGK1 PGM1 PHB1 PHF14 PHF6 PHOX2A PI4KB PIAS1 PIK3C2A PIK3CB PIK3CD PIK3CG PIK3R3 PIKFYVE PIN4 PIP4K2A PIP4K2B PIP5K1B PITPNM1 PKD1 PKD2 PKN1 PKN2 PLCB1 PLCB3 PLCG1 PLCG2 PLD1 PLD2 PLEK PLEKHF2 PLEKHG6 PLK1 PLK2 PLK3 PLK4 PLSCR1 PLSCR3 PLXNB1 PML PNN POLDIP3 POLL POLR1G POLR2A POU2F1 POU3F2 PPARA PPARG PPIA PPP1CA PPP1CC PPP1R12A PPP1R12B PPP1R12C PPP1R14A PPP1R14B PPP1R14C PPP1R1A PPP1R1B PPP1R1C PPP1R2 PPP1R3A PPP1R3C PPP1R8 PPP2CA PPP2R1A PPP2R5A PPP2R5C PPP2R5D PRC1 PRDX1 PRKAA2 PRKCA PRKCB PRKCD PRKCE PRKCG PRKCI PRKG1 PRKG2 PRKN PRKX PRMT5 PROM1 PRPF19 PRPF3 PRPF31 PRPF38B PRPF40A PRRC2A PSEN1 PSEN2 PSIP1 PSMA7 PSMB3 PSMC5 PSMD1 PTGIR PTK2 PTPN1 PTPN12 PTPN2 PTPN22 PTPN3 PTPN6 PTPRC PTPRT PTRH2 PTS PTTG2 PXN PYCR1 PYCR2 PYGB PYM1 QTRT1 RABEP1 RABGEF1 RAC1 RACGAP1 RACK1 RAD18 RALBP1 RALY RAN RANBP3 RAPGEF2 RARA RARG RASSF1 RBM10 RBM27 RBM4 RBM8A RCAN1 RCC1 RCHY1 RDX REL REPS2 REV3L RFC1 RFC4 RFWD3 RGCC RGPD3 RGPD5 RGS10 RGS16 RGS19 RGS2 RGS7 RHBG RIF1 RND3 RNF11 RNF20 RNF40 RNF7 RNPS1 ROCK1 ROCK2 RPL10A RPL11 RPL12 RPL13A RPL19 RPL3 RPL31 RPL5 RPL6 RPLP0 RPLP2 RPS19 RPS2 RPS27 RPS27L RPS3 RPS6KA2 RPS6KA3 RPS6KA4 RPS6KA5 RPS6KB2 RPS7 RPTOR RRAD RRAS RRM1 RRM2 RRM2B RRN3 RTCB RTRAF RUFY1 RUNX1 RUNX2 RUNX3 RXRA S100A6 S100A9 S1PR1 SAMHD1 SAT1 SCML2 SCN5A SDC2 SEC14L2 SERPINF1 SET SETDB1 SF1 SF3B1 SF3B2 SF3B3 SGF29 SGK1 SGK2 SGK3 SGO1 SH3GL1 SH3GLB1 SH3RF1 SHOX SHROOM2 SIAH1 SIAH2 SIK2 SIK3 SIPA1L3 SKAP1 SKI SKP2 SLAIN2 SLAMF1 SLBP SLC12A1 SLC12A2 SLC12A3 SLC12A5 SLC12A6 SLC25A3 SLC25A4 SLC25A6 SLC2A4 SLC3A2 SLC4A1 SLC4A4 SLC6A2 SLC6A4 SLC9A1 SLITRK1 SLN SLX4 SMARCA4 SMG1 SMPD1 SNAI1 SNAP25 SNAPIN SNCA SNCAIP SNCB SNRK SOCS3 SON SORBS3 SOS1 SOX9 SP1 SP3 SPAG5 SPAG9 SPDL1 SPEN SPHK1 SPHK2 SPIRE1 SPR SPTAN1 SPTBN1 SREBF2 SRF SRGAP1 SRGAP2 SRPK1 SRPK2 SRRM2 SRRT SRSF1 SRSF11 SRSF3 SRSF6 SRSF9 SSB SSBP3 SSR1 SSRP1 STAP2 STAT1 STAT2 STAT3 STAT5A STAT5B STC2 STIM1 STK10 STK17A STK24 STK25 STK26 STK3 STK38L STMN1 STRADA STRAP STX1A SUDS3 SUGP2 SUN2 SUPT5H SUPT6H SYT6 SYTL1 TAB1 TACC3 TACSTD2 TAF1 TAF15 TAGLN TAL2 TANC1 TARDBP TBC1D1 TBCB TBCE TBK1 TBL1XR1 TBL3 TBXA2R TCF3 TCF7L2 TCOF1 TDP1 TEC TERF1 TERF2IP TERT TESK1 TF TFAM TFCP2 TFG TFPI TFPT TGFBR1 TGFBR2 TGM2 TH TIRAP TKT TLE1 TLK1 TLK2 TLR5 TNFAIP3 TNKS TNNI3 TOB1 TOP1 TOP2A TOP2B TOPBP1 TOPORS TOR1AIP1 TP53RK TPH2 TPI1 TPP1 TPPP TPR TPX2 TRAF2 TRAP1 TRIM25 TRIM28 TRIP6 TRPC3 TRPC6 TRPM4 TRPM8 TRPV1 TRPV4 TRPV5 TRPV6 TSC1 TSC2 TSPY1 TSPYL2 TSR1 TSSK4 TTBK1 TTC3 TTK TUBA1A TUBA1B TUBA1C TUBA3C TUBA4A TUBB TUBG1 TUT1 TXN TYR U2AF2 UBA1 UBAP2L UBE2O UBE2R2 UBR5 UBXN1 UGDH UGT1A7 UGT2B7 UHMK1 UHRF1 UIMC1 UNG UPF1 USF1 USP14 USP15 USP28 USP34 USP7 USP8 VARS1 VASP VAV1 VAV2 VAV3 VCL VCP VDAC1 VDR VHL VIM VRK1 VRK2 VTN WAS WASF1 WASF2 WIPF1 WNK1 WNK4 WRN WT1 WWC1 WWOX XIAP XPA XRCC1 XRCC4 YAP1 YBX1 YES1 ZAP70 ZBTB16 ZBTB2 ZBTB4 ZC3H11A ZC3HC1 ZHX1 ZMYM3 ZNF148 ZNF224 ZNF420 ZNF609 ZNF692 ZSCAN5A ZYX
